Source: Rummagene, which extracts columns of genes from supplementary tables. Genes are given as human symbols even where the study used another organism, and not in the table's order.

Genes (24): BTLA, CD27, CD274, CD28, CD40, CD40LG, CD80, CD86, CTLA4, HAVCR2, ICOS, ICOSLG, IDO1, LAG3, NT5E, PVR, TNFRSF14, TNFRSF18, TNFRSF4, TNFRSF8, TNFSF13B, TNFSF18, VSIR, VTCN1
Column: mbio.02265-24-s0003.docx-0-Table_S2_Differences_in_biomarkers_levels_among_poor_and_immune_competent_CD4_T-cell_count_groups_1

Paper: PMC11481887
